Paper: PMC3430812
Source: Rummagene, which extracts columns of genes from supplementary tables. Genes are given as human symbols even where the study used another organism, and not in the table's order.

Column: v1.xml-Table_1-Symbol
Genes (12): STAT6, STAT5B, STAT5A, STAT2, STAT3, SOCS1, JAK1, STAT4, SOCS2, STAT1, TYK2, JAK2

Column: v1.xml-Table_3-Unnamed_0
Genes (11): STAT1, SOCS1, TYK2, SOCS2, STAT3, STAT6, STAT5B, JAK1, STAT5A, STAT4, JAK2

Column: v1.xml-Table_3-Unnamed_2
Genes (6): IFNGR1, IFNG, IL6, TNFRSF1A, IFNGR2, TNF

Column: v1.xml-Table_4-Unnamed_0
Genes (9): STAT1, TYK2, JAK1, STAT2, STAT5A, STAT6, STAT4, STAT5B, JAK2
